Source: Rummagene, which extracts columns of genes from supplementary tables. Genes are given as human symbols even where the study used another organism, and not in the table's order.

Genes (8): ACTB, FUS, G3BP1, GAPDH, NXF1, TARDBP, TCEAL1, TNPO1
Column: 41598_2022_Article_12098.nxml--Antibody
Caption: × RIPA buffer (150 mM NaCl, 50 mM Tris pH 8.0, EDTA 1 mM, 0.**2**)  AntibodiesFUSBethylSanta CruzTDP-43hnRNP CTNPO1NXF1GAPDHGFPMTR4p21p53 (1801 DO1)G3BP1ACTBHistone 3

Paper: PMC9114323
